Source: Rummagene, which extracts columns of genes from supplementary tables. Genes are given as human symbols even where the study used another organism, and not in the table's order.

Genes (5): GAPDH, DDIT3, PCNA, QRICH1, HSPA5
Column: 41419_2024_7040_MOESM1_ESM.pdf-4-Genes

Paper: PMC11371816
